Paper: PMC9121877
Source: Rummagene, which extracts columns of genes from supplementary tables. Genes are given as human symbols even where the study used another organism, and not in the table's order.

Column: peerj-10-13473-s001.xlsx-mutated_genes_and_their_frequen-Supplemental_Table_1_All_SNP_and_INDEL_mutated_genes_and_their_frequency; peerj-10-13473-s001.xlsx-Sheet1-GeneName
Caption: and the number of different types of SNPs and indels in coding regions (right). **Table S1**  All SNP and INDEL mutated genes and their frequency  Click here for additional data file
Genes (474): ABCB1 ABCB11 ABCC2 ABCC4 ABL1 ABL2 ACSL3 ACVR2A ADAMTS20 ADGRA2 ADGRB3 ADGRL3 AFF1 AFF3 AKAP9 AKT1 AKT2 ALK AMER1 APC ARID1A ARID1B ARID2 ARNT ASXL1 ATF1 ATM ATR ATRX AURKA AURKB AURKC AXIN1 AXIN2 AXL BAP1 BCL10 BCL11A BCL11B BCL2 BCL3 BCL6 BCL9 BCOR BCR BIRC2 BIRC3 BIRC5 BLM BLNK BMPR1A BRAF BRCA1 BRCA2 BRD3 BRIP1 BTK BUB1B C8orf34 CANT1 CARD11 CASP8 CBL CBR3 CCDC6 CCND1 CCND2 CCNE1 CD79B CDA CDH1 CDH11 CDH2 CDH20 CDH5 CDK12 CDKN1B CDKN2A CDKN2C CEBPA CHD7 CHEK1 CHEK2 CIC CMPK1 COL1A1 COL7A1 CRBN CREBBP CRLF2 CRTC1 CSF1R CSF3R CSMD3 CTNNB1 CUL4A CUX1 CYLD CYP19A1 CYP2A6 CYP2B6 CYP2C19 CYP2D6 DAXX DCC DDB2 DDIT3 DDR1 DDR2 DEK DICER1 DIS3L2 DKC1 DNMT1 DNMT3A DOCK8 DPYD DST EGFR EIF3E EML4 EP300 EP400 EPHA3 EPHA7 EPHB1 EPHB4 EPHB6 ERBB2 ERBB3 ERBB4 ERCC1 ERCC2 ERCC4 ERG ESR1 ESR2 ETS1 ETV1 ETV4 ETV5 ETV6 EWSR1 EXT1 EXT2 EZH2 EZR FAH FANCA FANCC FANCD2 FANCF FANCG FAS FBXO7 FCGR3A FGFR1 FGFR2 FGFR3 FGFR4 FH FLCN FLI1 FLT1 FLT3 FLT4 FN1 FOXA1 FOXO1 FOXO3 FOXP1 FOXP4 FSTL5 FUBP1 FZR1 G6PD GATA2 GATA3 GBGT1 GJB2 GNA11 GNAQ GNAS GRM8 GSTP1 GUCY1A2 GUCY2F H3-3A H3C2 HFE HIF1A HMBS HNF1A HRAS HSP90AA1 HSP90AB1 IDH1 IDH2 IGF1R IGF2R IKBKB IKBKE IKZF1 IL2 IL21R IL2RA IL2RB IL7R ING4 INPP4B IPO11 IRF4 IRS2 ITGA10 ITGA9 ITGB2 ITGB3 JAK1 JAK2 JAK3 JUN KAT6A KAT6B KDM6A KDR KEAP1 KIF5B KIT KMT2A KMT2C KMT2D KNL1 KRAS LAMA2 LAMP1 LCK LIFR LPP LRIG3 LRP1B LTF LTK MAGEA1 MAGI1 MAML2 MAP2K1 MAP2K2 MAP3K1 MAP3K7 MAPK8 MARK4 MAX MBD1 MDM4 MED12 MED13 MEN1 MET MITF MLH1 MLLT10 MMP2 MN1 MPL MRE11 MSH2 MSH6 MST1R MTAP MTHFR MTOR MTR MTRR MUC1 MUTYH MYB MYC MYCL MYH11 MYH9 NBN NCOA1 NCOA2 NCOA4 NCOR1 NELL2 NF1 NFKB1 NFKB2 NIN NLRP1 NOTCH1 NOTCH2 NOTCH4 NRG1 NSD1 NSD2 NTRK1 NTRK3 NUMA1 NUP214 NUP98 PALB2 PARP1 PAX3 PAX5 PAX7 PBRM1 PBX1 PDE4DIP PDGFB PDGFRA PDGFRB PER1 PGAP3 PHOX2B PIK3C2B PIK3CA PIK3CB PIK3CD PIK3CG PIK3R1 PIK3R2 PIM1 PKHD1 PLAG1 PLCG1 PLEKHG5 PML PMS1 PMS2 POLD1 POLE POT1 POU5F1 PPARG PPP2R1A PRDM1 PRF1 PRKAR1A PRKDC PRSS1 PSIP1 PSMB1 PSMB2 PSMD1 PSMD2 PTCH1 PTEN PTGS2 PTPN11 PTPRD PTPRK PTPRT RAD21 RAD50 RAD51D RAF1 RALGDS RARB RARG RB1 RECQL4 RET RHBDF2 RNASEL RNF213 RNF43 ROS1 RPS6KA2 RPS6KB1 RRM1 RSPO2 RSPO3 RUNX1 RUNX1T1 RXRA RXRB RXRG SAMD9 SBDS SDC4 SDHA SDHAF2 SDHB SDHD SEPTIN9 SERPINA1 SETBP1 SETD2 SF3B1 SGK1 SH2B3 SHH SLC22A1 SLC22A2 SLC25A13 SLC34A2 SLC45A3 SLCO1B1 SMAD4 SMARCA4 SMARCB1 SMARCD1 SMO SOD2 SOX9 SPRED1 SRC SRSF2 SSX1 STAG2 STAT3 STK11 STK36 SUFU SYK SYNE1 TAF1L TAL1 TAS2R38 TCF12 TCF3 TCF7L1 TCF7L2 TCL1A TENT5C TERT TET1 TET2 TGFBR1 TGFBR2 TGM7 THBS1 TIMP3 TLR4 TMEM127 TNFRSF14 TNK2 TOE1 TP53 TPMT TPR TRIM24 TRIM33 TRIP11 TRRAP TSC1 TSC2 TSHR TYK2 U2AF1 UBR5 UGT1A1 UGT1A3 UGT1A5 UGT1A8 UMPS UROD USP9X VHL WDCP WRN WT1 WTAP XPA XPC XPO1 XRCC1 YES1 ZMYM3 ZNF276 ZNF384 ZNF521

Column: peerj-10-13473-s003.xlsx-Supplemental_Table_2-Unnamed_7
Caption: in exons and splicing regions in 10 patients with liver cancer. (Table 4 and **Table S3**)  Summary of Likely Pathogenic mutations based on ACMG guidelines  Click here for additional data file
Genes (38): ABCB11 ABL2 APC BCR BMPR1A CASP8 CBL CDH1 CYLD DNMT1 DOCK8 ERBB2 ERBB3 ERCC2 FANCA FANCD2 FGFR3 FLT4 FOXP1 IDH1 IRF4 JAK3 KAT6B LAMA2 NOTCH1 NUP214 PBX1 PDGFRB POLD1 PRKDC RB1 RECQL4 RET SH2B3 SYNE1 TLR4 TP53 TRIP11

Column: peerj-10-13473-s002.xlsx-Sheet1-Supplemental_Table_2_Comparison_of_high_frequency_mutation_between_primary_and_secondary_liver_cancer_TOP10
Caption: liver cancer and found that there was no significant difference between the two groups (**Table S2**)  Comparison of high frequency mutation between primary and secondary liver cancer (TOP10)  Click here for additional data file
Genes (10): ALK FN1 KMT2C LRP1B NOTCH1 PDE4DIP PKHD1 POLE RET SYNE1

Column: peerj-10-13473-s002.xlsx-Sheet1-Unnamed_2
Genes (10): ALK BRCA2 FN1 KMT2C LRP1B NOTCH1 PDE4DIP PIK3C2B PKHD1 SYNE1

Column: peerj-10-13473-s002.xlsx-Sheet1-Unnamed_4
Genes (10): AKAP9 FN1 KMT2C KNL1 LAMA2 LRP1B PDE4DIP PKHD1 RNF213 SYNE1

Column: peerj-10-13473-s002.xlsx-Sheet1-Unnamed_6
Genes (10): ABCC4 ALK FANCA FN1 KMT2C LRP1B NIN PDE4DIP PKHD1 SYNE1

Column: peerj-10-13473-s002.xlsx-Sheet1-Unnamed_8
Genes (10): ALK APC FANCA FN1 HNF1A LRP1B NOTCH1 PDE4DIP PKHD1 SYNE1

Column: peerj-10-13473-s002.xlsx-Sheet1-Unnamed_10
Genes (10): ALK FN1 KMT2C NOTCH1 PDE4DIP PKHD1 RNF213 SDHA SYNE1 UGT1A5

Column: peerj-10-13473-s002.xlsx-Sheet1-Unnamed_12
Genes (10): ALK FN1 HNF1A KMT2C LAMA2 NOTCH1 PDE4DIP PKHD1 RNF213 SYNE1

Column: peerj-10-13473-s002.xlsx-Sheet1-Unnamed_14
Genes (10): ABCC4 FANCA FN1 IGF2R KMT2C LRP1B PDE4DIP PKHD1 RNF213 SYNE1

Column: peerj-10-13473-s002.xlsx-Sheet1-Unnamed_16
Genes (11): AKAP9 ALK DST FN1 KMT2C LRP1B NOTCH4 PDE4DIP PKHD1 SYNE1 UMOD

Column: peerj-10-13473-s002.xlsx-Sheet1-Unnamed_18
Genes (11): ABCC4 AKAP9 ALK FN1 KMT2C NOTCH4 PDE4DIP PIK3C2B PKHD1 SYNE1 ZFY
